Paper: PMC3458860 (part 1 of 2)
Source: Rummagene, which extracts columns of genes from supplementary tables. Genes are given as human symbols even where the study used another organism, and not in the table's order.

Column: pone.0046178.s007.xls-Neostriatum_AvB-Gene_Symbol
Caption: significantly regulated probes appears in Supplemental material in a format suitable for data downloading (**Table S4**)  List of significantly regulated transcripts with at least a two-fold change using Ingenuity Systems Pathways Analysis. Comparisons are for groups A versus B, A versus C, and A versus D. Three different brain sectors are given: WM is frontal white matter; FC is frontal neocortex; BG is basal ganglia.(XLS)  Click here for additional data file
Genes (69): ADORA2A ANGPT2 ANO3 ARPP19 ARPP21 BCL11B C1QTNF4 CA12 CACNA2D3 CALB1 CNR1 COCH DACH1 DEPP1 DGKB DLX6 DRD1 EGR4 ELL2 FAM171B GABRA5 GBP1 GJB6 GNAL GPR88 HPCA HTR2C IFI16 IFI44L IFITM1 ISG15 ITGB1BP1 KCNAB1 KLHL13 LAMP5 LPL LRRC7 LRRN1 MAFF MN1 MOXD1 MPPED2 NAMPT NETO2 NPTX2 PCP4 PCP4L1 PDE10A PDYN PECAM1 PENK PPP3CA PRKCB PSPH PTPN5 PYGM RASD2 RGS14 RGS8 RGS9 SCN4B SERPINA3 SLC1A2 SLC35D3 SNAP25 SYTL5 TUSC3 WIF1 XAF1

Column: pone.0046178.s007.xls-Neostriatum_AvC-Gene_Symbol
Genes (47): C21orf91 CFAP70 CFH CFLAR CP CREB5 DCAF16 DEPP1 DTNA ELL2 ELOVL7 F11R GBP3 GRAMD2B HLA-DPB1 IFITM1 IFT80 IGL JAG1 LEPR MED16 MOBP PAPLN PDLIM1 PECAM1 PLAGL1 PLEKHH1 RAB11FIP3 RAPH1 RBM3 RGS1 RUFY3 SEMA6A SLC39A12 SOCS3 SRGN ST18 TFRC TGM2 TIE1 TMEM144 TNFRSF1B TRIM59 VWF ZNF536 ZNF738 ZNF808

Column: pone.0046178.s007.xls-Neostriatum_AvD-Gene_Symbol
Genes (529): ABHD17B ACER3 ACKR3 ACSL1 ADAMTS1 ADCY7 ADGRB3 ADGRF5 AEBP1 AFF1 AGA AK3 AKAP10 ANGPT1 ANGPT2 ANKRD10 ANKRD13A ANLN ANXA1 APOLD1 AQP1 ARHGEF26 ARPP19 ARPP21 ATP11A ATP11B ATP1A3 ATP6V0E1 ATP6V1A ATP8B1 B2M BANP BBX BCL2 BCL6 BCLAF1 BGN BMPR1B BOK BST2 BTN3A1 BTN3A2 BTN3A3 C1QA C1QB C1QC C1R C1S C21orf91 C3 C3orf38 C5AR1 CADPS CALB1 CALD1 CAMK2B CAPG CAPN3 CAST CCL2 CCL5 CCN1 CD14 CD163 CD2AP CD44 CD47 CD59 CD74 CD99 CDH19 CDK13 CDK18 CDK5RAP2 CDKN1A CEBPD CFH CFLAR CH25H CHD1 CHI3L1 CHI3L2 CHORDC1 CHST6 CHSY1 CHURC1 CLCA4 CLDN11 CLIC1 CLU CMPK2 CMTM6 CNKSR2 CNKSR3 CNOT2 CNR1 CNTN2 COCH CORO1C CP CREB5 CREBRF CSRNP1 CTSC CTSS CUX1 CX3CR1 CXCL10 CXCL11 CXCL16 CXCR4 DAZAP1 DCUN1D1 DDX3Y DDX60 DDX60L DEPP1 DGKB DICER1 DLGAP3 DPYD DRC11 DRD1 DST DTNA DTX3L EFNA1 EGR1 EIF2AK2 ELF1 ELK3 ELL2 ELOVL1 EMP1 EP400 ERBIN ERMN ERMP1 ETS1 F11R FAM107B FAR1 FBXL16 FBXL3 FBXW12 FCER1G FGF14 FGFR1OP2 FGL2 FIGN FNDC3B FOLR1 FRMD4B FXYD7 FYN GAB1 GABRA5 GADD45B GALNT15 GARRE1 GASK1B GBP1 GBP2 GBP3 GCH1 GIMAP6 GIMAP7 GLIS3 GNAI1 GNAL GNB4 GNS GOT1 GPNMB GRIN1 H1-2 H2AC6 H2BC5 HERC5 HERC6 HIP1 HLA-A HLA-B HLA-C HLA-DPA1 HLA-DPB1 HLA-DQA1 HLA-DQB1 HLA-DRA HLA-DRB1 HLA-E HLA-F HLA-G HNMT HNRNPA2B1 HOMER3 HPCA HPS5 HTATIP2 HTR2C ICAM2 ID1 ID4 IDS IER3 IFI16 IFI27 IFI35 IFI44 IFI44L IFI6 IFIH1 IFIT1 IFIT2 IFIT3 IFITM1 IFITM2 IFITM3 IFT80 IGF1R IGL IL10RA IL13RA1 IL1R1 IL6R INO80D INPP5A IRAK1 IRF1 IRF2BP2 IRF7 IRF9 ISG15 ITGA6 ITPKB ITPR2 ITPRID2 ITPRIPL2 JAG1 JMJD6 KANSL1 KAT2B KAT6A KCNAB1 KCNIP2 KCNMB4 KCTD20 KDSR KIAA0930 KIF1B KLF10 KLF2 KLF6 KLHL32 KLHL6 KMT2E KRT222 LAMP1 LAPTM5 LATS2 LCOR LCORL LCP2 LGALS3BP LIFR LILRB1 LIMD1 LIMK2 LMBR1 LMO2 LRIG1 LRRFIP1 LY96 LYZ MAF MAFB MAFF MAFK MAL2 MAML2 MAN2A1 MAP2K3 MAP4K4 MAP4K5 MAPRE3 MBD2 MBD6 MBNL1 MBP MCL1 MED13L MED16 MGAT4B MOBP MOG MOXD1 MPHOSPH8 MS4A4A MS4A6A MS4A7 MSR1 MTHFD2 MX1 MYO1D MYT1L N4BP2L2 NAMPT NAV2 NCDN NDRG3 NEDD9 NEFL NFIL3 NFKBIA NGEF NIPSNAP3A NKX2-2 NLRC5 NMI NR2F2 NUB1 NUFIP2 NUPR1 OAS1 OLFM2 OLR1 OTUD6B P2RX7 PALLD PALM2AKAP2 PARP10 PARP12 PARP14 PARP9 PDCD4 PDCD7 PDE10A PDLIM1 PDLIM2 PDYN PECAM1 PENK PFKFB3 PIGG PLA1A PLAAT4 PLAGL1 PLEKHH1 PLSCR1 PLSCR4 PLXNA1 PLXND1 PNISR PODXL PPA2 PPFIA1 PPM1K PPP1R14A PPP3CA PRKCB PRPF40A PSMB8 PSMB9 PSPH PSRC1 PTAR1 PTBP1 PTCHD1 PTPN13 PTPN5 PTPRC PTPRK PXDC1 QKI RAB11FIP3 RAB29 RAB8A RALGDS RAP2C RASGRP3 RBM25 RBMS3 RBP4 RBPMS RECQL RELL1 RESF1 RFFL RFTN1 RFX4 RGS1 RGS14 RGS4 RHPN2 RIGI RNF114 RNF135 RNF19A RNF213 RNPC3 RSAD2 RUFY3 S100A4 S100A6 SAFB2 SALL1 SAMD4A SAMD9 SAMD9L SAMSN1 SAT1 SAV1 SCAF4 SCARA3 SCN4B SEC22C SEC24A SELENOP SEMA6A SEMA6B SERPINA1 SERPINA3 SERPING1 SGK1 SHISA5 SIGLEC1 SLA SLAIN1 SLAMF8 SLC12A2 SLC1A2 SLC26A2 SLC35D2 SLC39A12 SLC39A14 SLC44A1 SLC5A3 SLCO3A1 SLFN5 SLTM SMAD1 SMC3 SMCR8 SNAP25 SNRNP48 SOCS3 SP100 SP110 SRGN ST18 STAB1 STAG2 STAT1 STAT2 STON2 SUSD6 SWAP70 SYT1 TANK TAP1 TAPT1 TCF12 TCF4 TCF7L2 TCIRG1 TEAD1 TGFBR3 THEMIS2 TIMP1 TIMP2 TJP2 TM4SF1 TM4SF18 TMCC3 TMEM123 TMEM140 TMEM144 TMX1 TNFAIP3 TNFAIP8 TNFRSF1B TNFSF10 TNFSF13B TNIP2 TNRC6B TNS3 TOB1 TOP6BL TP53INP1 TRA2A TRAM1 TRAPPC10 TRIM14 TRIM22 TRIM25 TRIM56 TRIM59 TRIM69 TUSC3 TYMP TYROBP UBE2D3 UBLCP1 UBXN7 UGCG UGT8 USP18 USP34 USP38 VCAM1 VPS13C WARS1 WIPF1 WLS WWTR1 XAF1 YAP1 YWHAE ZC3HAV1 ZCCHC2 ZEB2 ZFP36L2 ZMYM2 ZMYM5 ZNF302 ZNF638 ZNF708 ZNF785 ZNF808

Column: pone.0046178.s007.xls-Frontal_AvC-Gene_Symbol
Genes (5): MAG MCTP1 SEMA6A TMEM144 TXNIP

Column: pone.0046178.s007.xls-Frontal_AvD-Gene_Symbol
Genes (697): AAK1 ABCA1 ABRACL ACOT7 ACSL4 ACSL6 ACTL6B ACTR10 ACTR3B ACYP1 ADAM22 ADAM23 ADARB1 ADCYAP1 AHNAK2 AMPH ANKRD29 ANO5 AP2S1 AP3B2 AQP1 ARG2 ARHGAP20 ARHGAP26 ARHGEF7 ARL4C ARL6 ARL8B ARMC8 ARMCX2 ARMCX4 ARPC5L ARPP19 ARPP21 ASNS ATP1A1 ATP1A3 ATP2A2 ATP2B1 ATP2B2 ATP5F1A ATP5F1B ATP5F1C ATP5IF1 ATP5MC3 ATP6AP2 ATP6V0D1 ATP6V1A ATP6V1B2 ATP6V1C1 ATP6V1E1 ATP6V1G2 ATP6V1H ATRNL1 ATXN10 AZIN1 B3GALNT1 B4GALT6 BCAT1 BEND6 BEX1 BEX4 BEX5 BLOC1S6 BMERB1 BMPR2 BRWD1 BST2 BTBD10 BTN3A2 C11orf87 C1D C1QTNF4 C2orf80 CA10 CAB39 CABP1 CACNA2D3 CACNB2 CADM1 CADM2 CADPS CADPS2 CALB1 CALY CAMK1 CAMK2A CAMK2B CAMK2D CAMKK2 CAMTA1 CAP2 CAPRIN1 CAPZA2 CCK CCND2 CCNDBP1 CD200 CD44 CD99L2 CDC42 CDC50A CDH13 CDS1 CELF4 CEP15 CERS6 CFAP36 CFLAR CHGB CHL1 CHML CHN1 CHRM1 CHRM3 CHST6 CIRBP CITED2 CLASP2 CLCA4 CLEC2L CLTC CMAS CNIH3 CNKSR2 CNR1 CNRIP1 CNTN1 CNTN3 CNTNAP2 COL5A2 COPS4 COPS8 COX11 COXFA4 CPNE4 CREG2 CRH CRYM CTXN3 CYP26B1 CYP4X1 CYRIA DAAM2 DACH2 DCAF6 DCLK1 DCPH1 DDX60 DGKB DKK3 DLD DLGAP1 DLX1 DMXL2 DNAJA2 DNAJA4 DNAJB6 DNAJC6 DNM1L DPP10 DPP6 DPY19L1 DRP2 DSTN DTNA DTX3L DUSP6 DYNC1I1 DYNC1LI1 EEF1A2 EFNA5 EGR1 EID1 EID2 EIF5A EIF5A2 ELMOD1 ELOVL4 ENC1 ENO2 ENPP5 ENSA EPB41L3 EPDR1 EPHA4 EPHA5 EPHX4 ERC2 ERICH3 ERMN ESRRG ETS2 ETV1 FAHD1 FAM107B FAM131A FAM216A FAM3C FAR2 FAXC FBXL16 FBXO32 FBXO9 FBXW7 FGF12 FGF13 FGF14 FGF9 FGFR1OP2 FHL1 FHOD3 FOCAD FOXP2 FRAS1 FZD3 G3BP2 GABARAPL1 GABBR2 GABRA1 GABRA5 GABRB2 GABRB3 GABRG2 GAD1 GAD2 GAP43 GBP1 GBP3 GDAP1 GHITM GLCCI1 GLRB GLRX GLS GLS2 GNAO1 GNAS GNB5 GNG2 GNG3 GOLGA1 GOT1 GPR137C GPR155 GPR158 GPR17 GPR22 GPRASP1 GPRASP2 GREM2 GRIA1 GRIA4 GRIN2A GUCY1B1 GULP1 H2AC6 HBB HERC5 HIF3A HIGD1A HINT1 HIPK2 HIVEP2 HLF HMGCLL1 HMGCR HMGCS1 HOOK1 HPCAL1 HPCAL4 HPRT1 HS6ST2 HS6ST3 HSP90AB1 HSPA12A HSPA4L HSPA8 HTR2C HYCC2 IARS1 IDS IER5 IFI16 IFI44L IFI6 IFIH1 IFIT2 IFIT3 IGFBP2 IGL INA INPP5A INPP5F IRF7 ISCA1 ISCU ISG15 ITFG1 ITPKB ITPR1 ITSN1 JAZF1 KALRN KAT2B KCNAB1 KCND2 KCNIP2 KCNJ3 KCNJ4 KCNK1 KCNQ5 KCNV1 KIF3A KIFAP3 KISS1R KITLG KIZ KLC1 KRT222 LAPTM4B LATS2 LDB2 LDHA LGALS8 LHPP LMBR1 LONRF2 LPAR1 LPCAT4 LRP12 LRRC2 LRRC7 LY6H LZTFL1 MAGED1 MAGEE1 MAGI3 MAL2 MAML2 MAP2K1 MAP2K4 MAP4 MAP4K4 MAP7D2 MAP9 MAPK8IP2 MAPK9 MAPRE3 MARK1 MCF2 MCTS1 MDH1 MDH2 MEF2C MICAL2 MIGA1 MKKS MKRN1 MLLT11 MOAP1 MOBP MPC2 MPPED1 MRAP2 MRPL15 MRPL3 MRPS23 MX1 MYO5A MYOT MYT1L NAP1L2 NAP1L3 NAP1L5 NAPG NBEA NCALD NCDN NDFIP1 NDFIP2 NDRG3 NDRG4 NDUFAB1 NDUFAF6 NECAB1 NECAP1 NEFH NEFL NEFM NEGR1 NELL1 NELL2 NETO2 NGEF NIPAL2 NKIRAS1 NLK NME7 NMT2 NPTX2 NPY NRBF2 NRG1 NRGN NRIP3 NRN1 NRSN1 NRXN3 NSF NSG1 NSG2 NTN4 NTRK2 NUDT11 NUDT21 NUPR1 NWD2 NXPH1 OAS1 OCIAD1 OLFM3 OPN3 OTUB1 OXCT1 OXR1 P2RY12 PAFAH1B1 PAIP2B PAK1 PARM1 PARP12 PARP9 PAX6 PCDH20 PCDH7 PCDH8 PCDHB10 PCLO PCMT1 PCP4 PCP4L1 PCSK1 PDE4DIP PDP1 PEX11B PFKM PFKP PFN2 PGAP4 PGK1 PGM2L1 PGRMC1 PHF14 PHLDA2 PI4KA PID1 PIP5K1B PKIA PKP4 PLAAT4 PLCB4 PLCL2 PLCXD3 PLEKHB2 PLK2 PLPPR4 PLSCR1 PLSCR4 PNMA1 PNMA2 PNMA8A PPFIA2 PPID PPM1E PPP1R12A PPP1R2 PPP3CA PPP3CB PPP4R4 PPTC7 PRDM2 PREPL PRICKLE1 PRKCB PRNP PRPS2 PRRT1 PSMB8 PSPH PTGR1 PTK2B PTPN5 PTPRO PVALB PWWP3B QPCT RAB14 RAB1A RAB27B RAB39B RAB6B RAN RANBP9 RAPH1 RASA1 RASGRF2 RASGRP3 RASL12 RBFOX1 RBFOX2 RBM3 RBP4 REEP1 REEP5 REPS2 RGMB RGS4 RGS7 RHBDD2 RIOK3 RIT2 RNF128 RNF175 RPH3A RSL24D1 RSPO2 RTCA RTN1 RXFP1 RYR2 S100A8 SAMD9L SATB2 SCAMP1 SCG2 SCG5 SCN2A SCN2B SCN3B SCOC SDR16C5 SEC23A SEC62 SEMA3E SEMA6A SERPINF1 SERPINI1 SERTM1 SEZ6L SGTB SH3GL2 SKAP2 SLBP SLC16A14 SLC17A7 SLC1A1 SLC1A6 SLC25A12 SLC25A3 SLC25A32 SLC25A4 SLC25A40 SLC2A3 SLC30A9 SLC32A1 SLC38A1 SLC39A10 SLC60A1 SLC6A15 SLC8A1 SLCO1A2 SLF1 SLITRK4 SMAP1 SMIM43 SMS SMYD2 SNAP25 SNAP91 SNCA SOCS3 SP100 SP110 SPHKAP SPIN3 SPTBN1 SRD5A1 SRPK2 SST SSTR1 SSX2IP ST6GALNAC5 STAMBPL1 STAT1 STAT4 STMN2 STON2 STS STXBP1 STYK1 SUB1 SUCLA2 SV2B SVOP SYBU SYN1 SYN2 SYNE1 SYNJ1 SYNPR SYT1 SYT4 SYTL4 TAC1 TAF9 TAGLN3 TBC1D30 TBC1D9 TBR1 TCEAL7 TF THEMIS TIMM17A TM6SF1 TMED10 TMEM132D TMEM144 TMEM14A TMEM14B TMEM151B TMEM183A TMEM35A TMEM70 TMEM97 TMX4 TOMM20 TPD52 TPI1 TRAPPC6B TRHDE TRIM37 TRO TSNAX TTBK2 TTC19 TUBA4A TUBB TUBB2A TUBB3 TUBB4B TUSC3 TXNDC9 UBE2B UBE2K UBE2N UBE2T UBE2V2 UBR3 UCHL1 UCHL5 UGCG UGP2 UNC13C UNC5D UNC80 UQCRC2 VAMP1 VCAM1 VDAC1 VDAC3 VIP VPS36 VPS50 VSNL1 VSTM2A WDR17 WDR7 WNK1 WWTR1 XAF1 XK YAP1 YWHAB YWHAG YWHAH YWHAZ ZBTB18 ZC3HAV1 ZCCHC24 ZDHHC23 ZEB2 ZFP36L1 ZNF25 ZNF365 ZNF385B ZNF808

Column: pone.0046178.s007.xls-White_AvB-Gene_Symbol
Genes (5): ABCG1 PDE1A RGS1 RRM2 TAC1

Column: pone.0046178.s007.xls-White_AvC-Gene_Symbol
Genes (6): H3C6 IGL RBM3 TAC1 TMPRSS5 WIF1

Column: pone.0046178.s007.xls-White_AvD-Gene_Symbol
Genes (71): ADAMTS18 ARPP21 B2M BTN3A2 BTN3A3 C1QB CD163 CHI3L1 CMPK2 CNTN1 CTSS CXCR4 DDX60 DTX3L GBP1 GBP2 GBP3 GCH1 GPNMB GREM1 HLA-A HLA-B HLA-C HLA-F HLA-G IFI27 IFI35 IFI44 IFI44L IFIH1 IFIT3 IGL IRF7 ISG15 KCNAB1 KCND3 KLHL6 LCP2 LILRA2 LRRFIP1 LY96 LYZ MAFB MS4A4A MS4A7 MSR1 MX1 NLRC5 OAS1 PARP12 PARP9 PLA2G7 PLSCR1 PSMB8 PSPH RSAD2 S100A4 SAMD9 SFRP2 SIGLEC1 SLAMF8 SLC2A3 SLC5A3 SP100 STAT1 TAC1 TAP1 TNFRSF1B TRIM22 TYROBP XAF1

Column: pone.0046178.s012.xlsx-Sheet1-Unnamed_1
Caption: still yielded significant correlations to viral load in each region including the white matter (**Table S9**)  Correlation coefficients between brain gene expression and brain HIV RNA concentration in three separate brain sectors.(XLSX)  Click here for additional data file
Genes (617): ABAT ABCA1 ABRAXAS1 ACOX1 ACSS1 ADAM33 ADD1 ADGRG1 ADH4 AEBP1 AEN AFF1 AGBL5 AHR AIFM3 AKAP13 AKR7A2 ALKBH8 ANAPC16 ANKFY1 AP2A1 APH1A APOC1 APOL2 APOL6 AR ARFGEF1 ARHGAP1 ARHGEF10L ARHGEF26 ARHGEF40 ARID1B ARID5A ARL4C ARL5A ARRB1 ASCC1 ATG2B ATG4A ATG4D ATP8B1 AZI2 BAZ1B BAZ2B BBX BCAR1 BCKDHB BCL2 BLOC1S5 BLTP1 BLTP2 BMPR1B BRD4 BRSK2 BST2 BTN3A1 BTN3A2 BTN3A3 C1orf174 C3orf38 C5AR1 CACNB1 CAPRIN1 CASK CASP4 CBFA2T2 CBL CCDC126 CCDC197 CCL5 CCN1 CCNG2 CD163 CD59 CDC14A CDC42 CDC42EP4 CDC5L CDK13 CDK16 CENPH CEP128 CFAP74 CFLAR CGAS CHD1 CHD2 CHD4 CHDH CHI3L2 CHST6 CHSY1 CLDND1 CLIP3 CMKLR2 COBL COG4 COL5A3 COL6A1 COX15 CRB2 CREBRF CSF1 CSK CSNK1G2 CSPG4 CSRNP1 CTDSP2 CTNNA1 CUX1 CXCR4 DCAF12 DCAF16 DCAF7 DDO DDX3Y DDX60 DDX60L DENND11 DHX57 DOCK4 DPYD DPYSL5 DRAM1 DTNA DTX3 DTX3L DUS4L DUSP4 EGLN2 EHBP1L1 EHD1 EHD3 EIF2AK2 EIF2B3 EIF3L EIF4EBP2 ELF1 EMILIN2 EMP1 EMP3 EP400 EPAS1 ERC1 ERGIC1 ETV6 FARP1 FBRSL1 FBXW12 FCGRT FECH FER FGD4 FGFR1 FGFR1OP2 FGFRL1 FN3K FNDC3B FNIP1 FOLR1 FOSL2 FRAS1 FUBP3 G0S2 GALM GALNT13 GALT GAREM1 GAREM2 GAS2L1 GATAD2A GBP1 GBP3 GGA1 GGT7 GIGYF1 GLIS3 GLMN GLYR1 GNA13 GNG12 GOLIM4 GPNMB GPR83 GRIA3 GRIK2 GRM8 GRN GTF3C3 GTSE1 HAUS3 HAUS6 HELZ2 HERC5 HID1 HLA-A HLA-C HLA-DQB1 HLA-E HLA-F HOMER3 HOOK3 HPS1 HRH1 HRH3 HS6ST3 HSF1 IFI16 IFI27 IFI30 IFI35 IFI44 IFI44L IFIH1 IFIT2 IFIT3 IFITM1 IFNAR2 IGF1R IGF2R IKZF4 IL10RA IL15 IL7 INO80D INPPL1 INTS14 INTS6 IRAK1 IRF1 IRF7 ISG15 ITGA6 ITGB5 ITPKB ITPR2 ITPRIP ITPRIPL2 ITSN1 ITSN2 JADE1 JAK1 JAM3 JDP2 KAT6B KAZN KBTBD2 KCNE4 KCNJ9 KCNN3 KDM5A KDM6B KIAA2013 KLF12 KLF2 KLF6 KLF7 KLF9 KLHDC1 KLHL22 KLHL25 KLHL6 KMT2C KPNA6 LARP1B LATS2 LCOR LDB1 LETM1 LGALS3BP LIMD1 LIPJ LMLN LPAR4 LPP LRCH3 LRRFIP1 LSM3 LSS LTBP1 LYST LYZ MAFG MAGI3 MAML2 MAP3K10 MAP3K7 MAPKBP1 MAST4 MBNL2 MCCC2 MCL1 MCRIP1 ME2 MECR MED13L MEIOC MEIS1 METRN METRNL METTL15 METTL16 MFAP2 MFAP3L MFHAS1 MICALL1 MINDY1 MINDY3 MIS18A MMP2 MPP7 MPV17L2 MRPL2 MRPL50 MS4A6A MS4A7 MSI2 MSR1 MSRB3 MSX1 MVB12B MYO10 MZT2B N4BP2L1 NEK9 NFAT5 NFATC3 NFIA NFIB NFIC NFKBIA NFRKB NIPSNAP3B NLRC5 NOL9 NONO NOVA2 NPAS3 NR1D2 NR1H2 NRXN3 NTPCR NUFIP2 OAS1 OLFM2 OLIG2 OSBP OTULIN P2RY13 P2RY8 PALLD PALM2AKAP2 PARP10 PARP12 PARP14 PARP9 PCDH7 PCDHGA3 PCNX1 PCSK5 PDCD11 PDGFD PDZD7 PGK1 PHF19 PHLDA3 PHTF1 PIANP PICALM PIGN PIK3CG PIK3R1 PKD1 PLA2G15 PLA2G5 PLEKHA4 PLEKHM1 PLGRKT PLXND1 PMAIP1 POLDIP3 PPFIA1 PPIH PPP1R14B PPP1R3B PPP1R3D PPP2R5E PPP3CC PPP6R1 PRKAA1 PRKACA PRKAG1 PRKD3 PRMT9 PRR11 PSMB8 PSMB9 PTAR1 PTBP1 PTPN18 PXDC1 PXDN PYCR2 QSOX1 RAB11B RAB20 RAB27A RAD51C RALGAPA2 RAMAC RASSF5 RBL1 RBM15 RBM17 RBM25 RBM7 RCC1L RCC2 REPIN1 RFTN1 RGMA RHEB RHOD RHOJ RIGI RIN3 RND3 RNF145 RNF169 RNF213 RPAP2 RRM1 RUNX3 RYK S100A4 SAMD4A SAMD9 SAMD9L SASH1 SAT1 SDC3 SEC63 SECTM1 SEL1L3 SEPHS1 SERF2 SERP1 SERP2 SERTAD1 SETD5 SGPP2 SIGLEC1 SKI SLA SLC15A3 SLC1A2 SLC2A11 SLC2A12 SLC30A5 SLC35E1 SLC35F6 SLC36A1 SLC38A10 SLC38A7 SLC39A6 SLC41A3 SLC4A4 SLC5A7 SLC71A2 SLC7A10 SMURF2 SNRNP40 SNRPE SNX11 SOAT1 SOX5 SOX6 SP100 SP110 SPACDR SPECC1L SPHKAP SPSB1 SRRM2 SSBP2 SSBP3 STAB1 STAT1 STAT2 STK10 STK11 STK26 STK40 STON2 STX7 SULF2 SUN1 SWAP70 SWI5 SYS1 SYTL3 TAF8 TAP1 TAP2 TATDN3 TBL1X TBL1XR1 TBP TCF3 TCF7 TEAD1 TFE3 TGFBI TGFBR3 THRA TINCR TK2 TLE3 TLE4 TLK1 TM9SF4 TMEM132A TMEM161A TMEM168 TMEM185A TMEM97 TNFAIP3 TNFRSF10B TNIP2 TNK2 TNKS2 TNPO3 TNS3 TOP3B TOR2A TPST2 TRA2B TRAPPC10 TRIM14 TRIM2 TRIM3 TRIM47 TRIM5 TRIO TRPC3 TRPM7 TRPS1 TSN TSPAN31 TSR1 TTC33 TTPAL TUT7 TYMS TYW5 UBALD2 UBAP2L UBE2B UBE2J2 UBE2L6 UBXN2A UBXN7 UCKL1 UCP2 UPF3A USF2 USP30 USP33 VASN VEZF1 VGLL4 VMO1 WARS1 WDR1 WDR76 WIPF2 WIPI2 WWTR1 XAF1 XPNPEP3 YJU2 YTHDC1 YWHAE ZBTB20 ZBTB4 ZBTB47 ZC3H11A ZC3H7B ZC3HAV1 ZCCHC2 ZDHHC18 ZDHHC3 ZFP36L2 ZFP91 ZFPL1 ZFYVE19 ZKSCAN4 ZNF12 ZNF135 ZNF146 ZNF19 ZNF277 ZNF280B ZNF319 ZNF358 ZNF43 ZNF512 ZNF550 ZNF569 ZNF599 ZNF654 ZNF703 ZNF763 ZNF782 ZNF783 ZNF83 ZNFX1

Column: pone.0046178.s012.xlsx-Sheet1-Unnamed_6
Genes (206): ABCC3 ABHD14B ABL1 ACP4 ACSS1 ACVR2B ADA ADD3 AKAP8 ALPK1 ANGPT1 APIP ARHGEF10 ARHGEF40 ARL9 ARMC3 ARSA ATXN1 AZI2 B4GALT6 BACH2 BAGE BCAR1 BCL2 BMP7 C5orf34 CACNB4 CADM1 CAVIN2 CCND2 CDC14B CDC42BPB CDCP1 CDK2AP1 CEP97 CFAP68 CFAP97 CHDH CHST3 CLCA4 CLIC5 CNPY3 CRB1 CRB2 CTDSP2 CXCL10 DCTPP1 DICER1 DLAT DLK2 DSTYK DTNA DTNBP1 DUSP2 EBLN2 EGR1 EMP1 FAM181B FAT4 FGD4 FMNL2 FNIP1 FREM3 GAP43 GEMIN7 GLRX5 GMPS GNA13 GPR17 GPRC5B GTPBP10 HES6 HIP1 HMGB3 HNMT HPN HYDIN IFFO2 INPP4B ITGB1 ITPKB JCAD KAT6A KCNE4 KCNJ10 KIAA1958 KIZ KLHL24 KMT2C LATS2 LBH LCAT LIFR LMF1 LNP1 LTBP3 LZIC LZTR1 LZTS2 MAF MCHR1 MROH8 MRPL2 MYO10 NACC2 NAP1L4 NAV1 NAV2 NBEAL2 NCOA2 NETO1 NFASC NKAIN4 NNAT NOTCH1 NT5C2 NTMT1 NUP210 OCIAD1 PAQR8 PARVB PCDHB5 PDCD1LG2 PIAS2 PLXNB1 PLXND1 POLA1 POLR2C POMT2 PPP1R12B PREX1 PROCR PSD2 PSMD7 PSMG4 RABGAP1L RALGDS RAPGEF3 RBBP4 RBCK1 RDH13 REC8 RIC8B RIPPLY2 SCRIB SDCCAG8 SIMC1 SLC12A6 SLC25A29 SLC4A2 SLC67A1 SMIM14 SMURF2 SNRNP35 SOWAHC SPON2 SPPL3 SRCAP SRSF12 SSBP2 STAT4 STK4 STMP1 SULF2 SUSD4 TAX1BP3 TBC1D1 TBC1D13 TBC1D2B TGIF1 TLK1 TMEM151B TMT1A TOP6BL TOX4 TP53I13 TRAPPC13 TRIL TRIM45 TRPS1 TSC22D4 TSR1 TTC28 TTC39A TUSC2 UBE2D4 UBE2T UTP4 VPS50 VSTM4 WNK1 WWTR1 XPA XPNPEP3 ZBTB47 ZC3H11A ZDHHC14 ZFAND6 ZFP36L2 ZMYM6 ZNF347 ZNF461 ZNF608 ZNF609 ZNF704 ZWILCH

Column: pone.0046178.s012.xlsx-Sheet1-Unnamed_11
Genes (350): ABCC4 ABHD10 ACER3 ACP5 ACTA2 ADAM19 ADAM9 ADAMTS1 ADK AEN AKAP13 ALG12 AMT ANKRD11 ANO4 ANP32E APOL2 APOL6 ARHGAP35 ARMCX4 ARRB1 ASAP1 ASCC1 ASCC3 ASPH ATP8A1 ATR ATXN7L3B AVEN B2M BCKDHB BRPF1 BTBD16 BTN3A1 BTN3A2 C19orf12 CALCRL CARS1 CASP9 CBL CBS CCDC171 CCHCR1 CCNG2 CCNY CCR6 CD52 CD59 CDC42SE1 CDON CEP250 CEP78 CFAP418 CFAP68 CHD9 CHMP2B CHST12 CIITA CLCN4 COBLL1 COL4A3 COX19 COXFA4L2 CPEB2 CREBBP CSF1 CXADR CXXC4 CYB5A CYP21A2 DAZAP2 DBT DCAF1 DCLRE1C DDX27 DELE1 DNAI4 DNASE1 DPH6 DYRK2 DZIP3 E2F6 EHBP1 EIF4A2 EIF4G1 ELAVL1 EMCN EMP2 EPB41L2 EPHA2 ETFBKMT ETNK1 EXOC5 FANCM FASTKD2 FCF1 FCHO2 FGFR2 FGR FHIP2B FHL5 FIGN FNDC3B FRMD8 FSD1L FUT8 FZD6 GAREM1 GCLC GM2A GNG11 GNPDA2 GOLGA2 GPANK1 GPATCH11 GPLD1 GPNMB GSPT1 GSTM4 H3C6 HADH HAUS6 HBS1L HDAC4 HDAC7 HEXD HMGCS1 HNRNPL HNRNPU HSD17B1 HSDL2 HSPA13 HSPA14 HTRA4 IFFO2 IFIT2 IGL INSL3 INSM1 IRF1 ITCH ITGB1 ITIH5 ITPK1 ITSN2 IZUMO4 JADE1 JAML KCND3 KIF1A KLHDC1 KLHL6 KPTN LANCL2 LARS1 LMBR1 LRIG2 LUC7L3 LYRM7 LYZ MAP3K7 MAPKBP1 MARVELD3 MATN3 MBD3 MBNL2 MCM4 MDM2 MED25 MFN1 MIER2 MINDY3 MLEC MPHOSPH6 MSH6 MTAP MTF2 MTPAP N4BP2L1 NCBP1 NES NFASC NFAT5 NFE2L2 NFKB2 NFX1 NFYB NKAPD1 NLRC5 NMD3 NMT2 NPL NRG2 OGT OLIG2 OPALIN OSBP OSGIN1 P3H3 PACSIN2 PADI2 PATL2 PATZ1 PBRM1 PCBD2 PCDH1 PCGF5 PDE10A PDS5A PER3 PEX1 PEX11A PIAS2 PIK3C2A PIM3 PKN3 PLA2G7 PLEKHA4 POLR3F POMGNT1 PPA2 PPARD PPP1R21 PRKAA1 PRKCQ PRPF40A PRR12 PSMD7 PTBP2 PTEN PTP4A1 QTMAN RAB3GAP1 RAB3IP RAB5A RAC1 RAD50 RALBP1 RASSF4 RBM43 RBSN RCE1 RECK RFC5 RFFL RGS5 RHOBTB3 RIOX2 RLIM RMND5A RNASE4 RNPEPL1 RPP25 RPUSD3 RRM1 RSRC1 RUFY3 S100A4 S100A6 SCD SENP7 SESN2 SFR1 SFRP2 SGPP1 SH3RF1 SHB SIGLEC1 SKAP2 SLC16A1 SLC30A1 SLC36A1 SLC5A3 SLC7A1 SLC9D1 SMC2 SNTB2 SNX5 SOAT1 SOCS7 SPATA2L SPATA6 SPECC1L SRBD1 ST14 ST6GALNAC4 STAT1 STK32B STK40 SULF2 SURF4 SVIP TAF9B TAGLN TAS2R14 TASOR2 TBC1D16 TEK THEM4 TIMM23 TIMM44 TIMP3 TK1 TLE4 TMEM168 TMEM18 TMEM230 TMEM254 TMEM97 TMPO TNFRSF14 TNFSF14 TNIP2 TNPO1 TOP3B TP53BP1 TPCN2 TRIM31 TRPC1 TSSC4 UBE2I UBXN4 VAMP3 VRK2 WDTC1 WIPI2 WSCD1 YAF2 YIPF4 ZBTB4 ZBTB40 ZC3H11A ZCCHC4 ZDHHC14 ZDHHC18 ZFHX2 ZFR ZNF12 ZNF146 ZNF19 ZNF264 ZNF358 ZNF444 ZNF564 ZNF592 ZNF599 ZNF654 ZNF770 ZNF777 ZRANB2
